Source: Rummagene, which extracts columns of genes from supplementary tables. Genes are given as human symbols even where the study used another organism, and not in the table's order.

Genes (14): BTBD7, CHORDC1, CRYBG1, NAA35, RTN4IP1, TIPRL, DNTTIP2, PMAIP1, TUT7, SBK1, NCAPG, GATB, TMEM33, DCAF6
Column: 40104_2022_Article_748.nxml--Gene_symbol
Caption: There were 14 genes identified based on the WssGWAS that were also DEGs. Table **5**  List of overlapping genes between weighted single-step genome-wide association analysis and RNA sequencingPMAIP1SBK1TMEM33TUT7NAA35GATBCHORDC1TIPRLDCAF6RTN4IP1CRYBG1BTBD7DNTTIP2NCAPG

Paper: PMC9392250
